Paper: PMC11839471
Source: Rummagene, which extracts columns of genes from supplementary tables. Genes are given as human symbols even where the study used another organism, and not in the table's order.

Column: 41397_2025_361_MOESM4_ESM.csv--Unnamed_4
Genes (145): IKBKB, EPHA2, PSMA6, HSD17B1, MAPK13, JUN, HSP90AB1, AKT2, CTSL, PIK3CA, GNAS, PSMA3, PIK3CG, ADCY9, CTNNB1, S1PR1, RPL26L1, PLA2G4A, RPL13A, CASP3, CSF1R, HSP90AA1, POLE, BCL2, RXRA, KDR, PLD2, CDK1, PIK3R2, PPP3CC, PSMB6, PTPN1, AKT3, BIRC5, CD55, CDK4, SRC, F2, PIK3CD, MMP2, FGFR1, PSMB5, ACSL3, PSMA4, GM2A, SERPINE1, RPL23, POLE2, MTOR, ALDH1A3, MAPK14, SYK, RPL11, PDPK1, CDK5, F2R, PPP3CA, P4HA2, PSMB7, GNG2, ADCY4, DPP4, PGD, POLA2, PPP2CA, RPL15, HDAC1, INS, MAP2K2, PPARG, LCK, CDK7, PPP2CB, PRKCE, TNF, PSMB4, RPL3, PDGFRB, CXCR4, CDK9, MAPK1, ERBB2, STAT3, MAPK3, FLT1, CBS, ROCK2, MAP2K1, JAK2, SERPINA3, TPR, PLD1, PTK2B, CALM1, PPP3CB, YES1, PIK3CB, STAT5B, NFKB1, BRAF, POLA1, PRKCB, PRKCA, MET, PIK3R1, PSMA7, CSK, PRKCD, ABL1, PRKACA, ERBB3, FGFR2, PIK3R3, PLAU, MAPK11, MGST1, PDE1C, ITGB3, RPL37, ITGB2, PRKCH, TBXA2R, PROS1, CREB1, EGFR, PSMD1, RPL19, PDGFRA, ROCK1, AKT1, ITGAL, CDK2, RAF1, ITGA2B, ADCY7, TGFBR2, IL1B, FYN, ACACB, SMO, CYCS, MAPK12, ADCY5, PRKCQ, FGF1
